Paper: PMC13672637 (part 2 of 2)
Gene lists read by software from the paper's tables and supplementary files (Rummagene). Names were converted to human gene symbols, whatever the organism studied; row order is not kept.

Column: DataSheet3.xlsx-DE_targets_of_selected_DEmiRNAs-OTUD4
Genes (329): ABHD5, ABL2, ADAM23, ADAMTSL1, AEN, AHCTF1, AHR, AKAP12, AKIRIN1, ALDH1A2, ALDH6A1, AMBRA1, ARB2A, ARHGAP21, ARHGAP28, ARHGAP5, ARID2, ARID3B, ASPH, ASTN2, ATXN1L, B3GNT5, BACH1, BCOR, BHLHE40, C21orf91, C3orf52, C6orf62, CACNA2D1, CACUL1, CAMSAP1, CAVIN2, CBL, CBLL1, CCDC82, CCNG1, CCNH, CCNT1, CD200, CDK5R1, CDKN1A, CEBPB, CELF2, CEP55, CGNL1, CHAC1, CHD1, CHORDC1, CHSY3, CLCN4, CLDN11, CLP1, CNR1, COL12A1, COL25A1, COL3A1, COL4A2, COL4A5, COL4A6, COL5A1, CPD, CPEB2, CPEB4, CREBRF, CSRNP1, CSRNP2, CTCF, DCBLD2, DDI2, DENND4B, DEPDC1, DISC1, DLG5, DLST, DMTF1, DOCK3, DUSP10, DUSP5, DUSP7, DYNC1I1, DYRK2, E2F3, E2F7, EGR3, EIF2D, EIF4G2, EIF5, ELAPOR2, ELF4, ELL, ELOVL4, ENTPD7, EP300, EPC1, ERBIN, ETS1, FAM91A1, FASN, FBN1, FBXL12, FKBP7, FNBP4, FOSB, FOSL2, FOXA1, FOXN2, FRAS1, FRY, FSD1L, GABARAPL1, GALNT2, GAN, GAREM1, GATAD2A, GBP2, GMDS, GNA13, HIPK1, HIPK2, HIPK3, HIVEP1, HIVEP2, HSPA14, HSPG2, IPMK, IPPK, ITPR2, IVNS1ABP, JAG1, JOSD1, KANSL1, KAT2B, KBTBD8, KDM3A, KDM6A, KDM7A, KIF1B, KIF23, KLF3, KLF4, KLHL15, LARGE1, LATS1, LIMCH1, LMBR1L, LOXL2, LRIF1, LRRC58, LRRC66, LTBP1, MAK16, MAP3K2, MAP3K5, MCL1, MCTP1, MED26, MEF2D, MEX3C, MFHAS1, MIDN, MIER3, MMP10, MMP16, MOAP1, MORC3, MRAS, MTF1, MTMR9, MYCT1, MYLK, NAA25, NAPG, NCKAP5, NCOA3, NDFIP2, NEGR1, NLGN4Y, NOG, NPC1, NR4A3, NRXN3, OSBPL11, P3H3, PARPBP, PBX1, PCDH17, PCSK5, PDE4B, PDGFA, PDIA6, PFKFB2, PIK3R3, PIKFYVE, PISD, PLAGL2, PLXNA4, POM121, POU2F1, PPIF, PPM1L, PPP1R15B, PPP1R16B, PRDM1, PRDM10, PRDM4, PRKCD, PRMT2IP, PROSER2, PRR5L, PTGS2, PTPRD, PYGO1, RAB11FIP2, RAB21, RAB3C, RAB8B, RASSF8, RB1CC1, RBM24, RBM27, RC3H1, RCN2, RECK, REPS2, REST, RETREG3, RGS17, RIMOC1, RIOK3, RNF4, RNF44, RNF6, ROBO1, RSPO3, SAFB, SBNO1, SCUBE2, SELP, SEMA3A, SEMA5A, SEMA6D, SENP5, SERTAD3, SESN2, SESN3, SIK1, SIRT1, SKIL, SLC16A6, SLC19A2, SLC25A37, SLC2A13, SLC36A1, SLC38A9, SLC4A7, SLC7A11, SLC9A1, SLIT2, SMAD7, SMIM13, SMURF1, SNAPC1, SNN, SON, SOWAHC, SPOCK1, SPRED1, SRCAP, SREK1, SRGAP1, STARD13, STXBP3, STXBP5, SUCO, SULF1, SUZ12, SYDE2, SYNJ1, TBP, TBPL1, TENT5A, TGFBR1, TGIF1, TLL1, TNPO1, TOX, TRIB1, TRIM36, TRPC3, TSC22D2, TXLNG, TXNRD1, UBE3A, UNC13A, USP31, USP36, USP38, VCAN, VCPKMT, VEGFA, VGLL3, VPS13B, VPS4B, WBP4, WHAMM, XKR8, XPOT, YOD1, YPEL1, YRDC, YTHDC1, ZBTB39, ZBTB41, ZBTB5, ZC3H12C, ZCCHC2, ZDHHC18, ZDHHC5, ZFHX3, ZKSCAN5, ZNF468, ZNF521, ZNF608, ZNF655, ZNF699, ZNF710, ZNF721, ZNF765, ZSWIM6

Column: DataSheet2.xlsx-Genes_altered_by_MGO_DEGs-Gene_ID
Genes (1683): AAMP, AAR2, AARS1, AASDHPPT, ABAT, ABCA6, ABHD4, ABHD5, ABI3BP, ABL2, ABTB2, ACHE, ACKR4, ACP5, ACTB, ACTG1, ACVR1B, ADAM23, ADAM32, ADAMTS18, ADAMTS4, ADAMTS7, ADAMTSL1, ADGRG6, ADM2, ADNP2, ADPRS, AEN, AFF4, AGO2, AGRN, AGTRAP, AHCTF1, AHR, AIFM2, AIRIM, AJUBA, AK5, AK6, AKAP1, AKAP10, AKAP12, AKAP8L, AKIRIN1, AKR1C1, ALAS1, ALCAM, ALDH1A1, ALDH1A2, ALDH6A1, ALDH7A1, ALKBH8, ALOXE3, AMBRA1, AMMECR1, AMMECR1L, AMOTL2, ANGPT1, ANGPT2, ANK3, ANKLE2, ANKRD11, ANKRD35, ANKRD46, ANKRD52, ANKRD54, ANLN, ANXA3, AOC2, AOC3, AP5Z1, APCDD1, APOBEC3B, APOD, APOL1, APOL3, APP, AR, ARB2A, ARC, ARHGAP11A, ARHGAP21, ARHGAP26, ARHGAP28, ARHGAP5, ARHGDIB, ARHGEF2, ARHGEF6, ARID1A, ARID2, ARID3B, ARID5A, ARID5B, ARL8A, ARMCX5, ARRDC4, ARSJ, ART4, ASB1, ASB6, ASF1B, ASNS, ASPH, ASPM, ASPNAT, ASTN2, ATF3, ATF4, ATG101, ATG16L1, ATG4D, ATMIN, ATP13A3, ATP6V0A1, ATP6V0A2, ATP6V0D2, ATP6V0E2, ATP6V1B2, ATXN1L, AUP1, AURKB, AXIN1, B3GNT5, BACE2, BACH1, BAG1, BAG3, BAK1, BAP1, BAZ1A, BAZ2A, BBS9, BCAS3, BCHE, BCKDHB, BCL9L, BCOR, BCORL1, BEND3, BEND7, BEST1, BEX2, BHLHE40, BIRC2, BIRC3, BIRC5, BLOC1S3, BLZF1, BMAL1, BMI1, BMP2, BNC1, BNC2, BRAP, BRD1, BRD2, BRD4, BRIP1, BRMS1, BROX, BRPF1, BRPF3, BTN2A1, BUB1, BUB1B, BUD23, BYSL, C11orf96, C19orf47, C1RL, C21orf91, C2CD2L, C3orf52, C5orf22, C6orf62, C8orf33, C9orf72, CACNA2D1, CACNB1, CACUL1, CADPS2, CALD1, CALR, CALU, CAMK1D, CAMK2D, CAMK4, CAMSAP1, CAMSAP2, CAPN7, CARMIL2, CARS1, CAT, CAV1, CAVIN2, CAVIN3, CBFB, CBL, CBLL1, CBS, CCAR1, CCBE1, CCDC137, CCDC142, CCDC174, CCDC178, CCDC184, CCDC190, CCDC82, CCDC85A, CCDC85B, CCDC9, CCNA2, CCNB1, CCNB2, CCNG1, CCNH, CCNL1, CCNT1, CD109, CD200, CD2BP2, CD302, CD55, CD82, CD99L2, CDC20, CDC42EP1, CDC42EP2, CDC42EP4, CDC42SE1, CDC45, CDCA2, CDCA3, CDCA7, CDCA8, CDH11, CDH13, CDH24, CDH6, CDK1, CDK12, CDK5R1, CDKAL1, CDKN1A, CDKN2AIP, CDKN2C, CDKN3, CDR2L, CDYL2, CEACAM19, CEBPB, CEBPG, CEBPZ, CELF2, CELSR3, CENPA, CENPE, CENPF, CENPI, CENPM, CENPP, CENPU, CENPW, CEP112, CEP128, CEP55, CFH, CFI, CGNL1, CHAC1, CHCHD4, CHD1, CHD5, CHD7, CHERP, CHMP1B, CHORDC1, CHRM4, CHST3, CHSY3, CILK1, CIP2A, CIT, CKAP2L, CLASRP, CLBA1, CLCN4, CLCN7, CLDN11, CLDN15, CLDND1, CLEC14A, CLEC1A, CLK1, CLMP, CLP1, CLSPN, CLYBL, CNNM4, CNPY4, CNR1, CNST, COA7, COL12A1, COL13A1, COL18A1, COL25A1, COL3A1, COL4A2, COL4A5, COL4A6, COL5A1, COL5A2, COL8A1, COLEC12, CPD, CPEB2, CPEB4, CPQ, CPS1, CREBBP, CREBRF, CREM, CRIM1, CRK, CRTAC1, CRTC2, CRYAB, CSGALNACT1, CSGALNACT2, CSRNP1, CSRNP2, CSRP2, CTCF, CTR9, CXCL1, CYB5D1, CYTH3, DAGLB, DBI, DCBLD2, DDHD1, DDI2, DDIT3, DDX10, DDX21, DDX24, DDX27, DDX39B, DDX51, DDX55, DDX56, DEDD, DEDD2, DENND2B, DENND4B, DEPDC1, DEPDC1B, DEPP1, DGCR8, DGLUCY, DHFR, DHRS1, DHX30, DHX34, DHX37, DHX38, DHX8, DIAPH3, DIO2, DIRAS3, DISC1, DKK3, DLG5, DLGAP5, DLST, DLX2, DMTF1, DNAH5, DNAJA4, DNAJB1, DNAJB2, DNAJC10, DNER, DNTTIP2, DOCK1, DOCK3, DPF2, DPH2, DPYD, DUS3L, DUSP1, DUSP10, DUSP16, DUSP5, DUSP7, DUSP8, DUT, DYNC1I1, DYRK1A, DYRK2, DYRK3, DYSF, E2F3, E2F7, EAF1, ECE2, ECSCR, EDIL3, EDNRB, EED, EEIG2, EFEMP1, EFNB1, EGR1, EGR2, EGR3, EIF1, EIF1AD, EIF1B, EIF2B2, EIF2D, EIF3J, EIF4A3, EIF4E, EIF4G2, EIF5, EIF5A2, ELAPOR2, ELF4, ELL, ELL2, ELMO2, ELOA, ELOVL4, EMCN, EME2, EMILIN2, ENTPD7, ENTR1, EP300, EPC1, EPHA5, EPN3, ERAP1, ERAP2, ERBIN, ERCC6L, ERF, ERFE, ERMP1, ERN1, ERRFI1, ESCO2, ESM1, ESS2, ETF1, ETS1, ETV3, EVL, EXO1, EXOC4, EXOSC4, F2RL1, FABP4, FAF2, FAM111A, FAM111B, FAM114A1, FAM167A, FAM53C, FAM91A1, FANCD2, FAS, FASN, FASTKD4, FAXDC2, FBN1, FBRS, FBXL12, FBXO30, FBXO41, FBXO45, FCHSD1, FEM1C, FGF16, FGFR3, FGGY, FHOD3, FKBP4, FKBP7, FLT1, FN1, FNBP4, FOLR3, FOSB, FOSL2, FOXA1, FOXC1, FOXF1, FOXJ3, FOXM1, FOXN2, FOXO3B, FRAS1, FRMD3, FRMD8, FRS2, FRY, FSD1L, FST, FSTL1, FXR2, FZD7, GABARAPL1, GABBR1, GABPB2, GADD45A, GADD45B, GALNT1, GALNT10, GALNT15, GALNT2, GAN, GAREM1, GAREM2, GAS6, GATAD2A, GATAD2B, GBP1, GBP2, GCC1, GCLC, GCLM, GDAP2, GDF15, GDPD5, GEM, GGT5, GIMAP1, GIMAP2, GIMAP7, GINS1, GINS2, GM2A, GMDS, GMEB1, GNA13, GNB4, GOT1, GPATCH3, GPATCH4, GPHN, GPR108, GPR157, GPR4, GPRC5A, GRAMD1B, GRB10, GRK3, GRPEL2, GRWD1, GSK3A, GSN, GSR, GTF3C4, GTPBP1, GTPBP2, GTPBP4, GTSE1, GZF1, H2BC21, H2BC5, H4C8, HAPSTR1, HARS2, HBEGF, HECA, HECW2, HENMT1, HES1, HEY1, HEY2, HHAT, HHIP, HIF3A, HINFP, HIPK1, HIPK2, HIPK3, HIVEP1, HIVEP2, HJURP, HKDC1, HLA-DPA1, HMCN1, HMGXB3, HMMR, HMOX1, HNRNPDL, HOXB6, HOXB9, HRH1, HS6ST3, HSD17B4, HSF4, HSP90B1, HSPA14, HSPA1A, HSPA1B, HSPA1L, HSPA6, HSPA9, HSPB8, HSPBAP1, HSPG2, HSPH1, HTR2B, HUS1, ID2, IER2, IFI44, IFIH1, IFNGR1, IFRD1, IGF2, IGFBP4, IGFBP5, IGFBP6, IGHMBP2, IL11, IL13RA2, IL17RA, IL18R1, IL32, IL4R, IMMP2L, INA, INAFM1, IP6K1, IPMK, IPPK, IQGAP3, IRGQ, ISG20L2, IST1, ITGA10, ITGA11, ITGB1, ITGB4, ITPKC, ITPR2, ITPRIP, ITPRIPL2, IVNS1ABP, JADE3, JAG1, JMJD1C, JMJD6, JOSD1, JRKL, JUN, KANSL1, KANSL2, KANSL3, KAT2A, KAT2B, KBTBD2, KBTBD8, KCMF1, KCNAB1, KCNAB2, KCNMA1, KCNN3, KCTD5, KCTD9, KDELR2, KDELR3, KDM3A, KDM5C, KDM6A, KDM6B, KDM7A, KHDC4, KHNYN, KIF11, KIF15, KIF18B, KIF19, KIF1B, KIF20A, KIF20B, KIF21B, KIF23, KIF4A, KIFC1, KIT, KITLG, KLC2, KLF10, KLF11, KLF13, KLF3, KLF4, KLF5, KLHL11, KLHL15, KLHL21, KLHL28, KLHL3, KNL1, KPNA1, KRI1, KRT15, KRTAP4-8, KSR2, KYNU, LAMA2, LAMA3, LAMA5, LAMC1, LAMC2, LARGE1, LARP6, LATS1, LBH, LCOR, LDB2, LDHA, LGALS9, LHFPL6, LIF, LIFR, LIG4, LIMCH1, LIMK2, LIN7C, LMAN1, LMBR1L, LMNB1, LMTK2, LOXL2, LPIN2, LPXN, LRBA, LRIF1, LRMDA, LRP1, LRRC14, LRRC15, LRRC17, LRRC37B, LRRC4, LRRC58, LRRC66, LRRC75A, LRRFIP2, LSG1, LSMEM1, LTBP1, LTBP2, LUZP2, MACO1, MACROD2, MAD2L1, MAD2L1BP, MAFF, MAFG, MAFK, MAGED1, MAGI2, MAK16, MAMDC2, MAP1LC3B, MAP1S, MAP3K2, MAP3K5, MAP9, MAPKBP1, MBD1, MCAM, MCL1, MCM10, MCOLN1, MCTP1, MDK, MDM2, ME3, MED13, MED17, MED26, MEF2D, MEGF6, METTL13, MEX3C, MFAP3L, MFHAS1, MGA, MICA, MICB, MID1, MIDN, MIEF1, MIER3, MKI67, MLF1, MLH3, MMAB, MMP1, MMP10, MMP16, MMRN1, MMRN2, MNMIP1, MOAP1, MON1B, MORC2, MORC3, MOSMO, MPZL2, MRAS, MRC2, MRM2, MRPL2, MSI2, MSRA, MSRB3, MTF1, MTG2, MTHFD2, MTMR9, MTUS1, MUL1, MXD1, MXD3, MYBL2, MYCT1, MYH10, MYH16, MYLK, MYOF, MYRIP, MYSM1, NAA25, NAALADL2, NAB2, NALCN, NAMPT, NAPG, NAV3, NBEA, NBPF1, NCAM2, NCAPG2, NCAPH, NCBP3, NCDN, NCKAP5, NCOA3, NCOA5, NCR3LG1, NDC80, NDFIP2, NDRG1, NEGR1, NEK10, NELFE, NEU1, NFE2L2, NFE2L3, NFIL3, NFRKB, NGFR, NHSL2, NIBAN1, NID1, NIFK, NIP7, NKAPL, NKTR, NKX3-1, NLGN1, NLGN4Y, NNT, NOG, NOL4L, NOL9, NOLC1, NOP14, NOP16, NOP2, NOP56, NOTCH2, NPC1, NPIPB3, NPIPB4, NPIPB5, NPR2, NPTX1, NR3C1, NR4A1, NR4A3, NRARP, NRBF2, NRBP1, NRIP1, NRIP3, NRXN3, NSUN2, NSUN5, NT5DC1, NTM, NTMT1, NUCB2, NUF2, NUFIP1, NUP58, NUSAP1, NXF1, NXPH4, OAS3, ODC1, OFD1, OGA, OLFM2, OR1L8, ORC1, OSBPL11, OSER1, OSGIN1, OSGIN2, OSTC, OTUD4, OVGP1, P3H3, P3H4, P4HA3, P4HB, PABPC1L, PAM, PANK2, PANK3, PANX1, PAQR3, PARD3B, PARP6, PARPBP, PBK, PBX1, PCDH1, PCDH12, PCDH17, PCF11, PCK2, PCLAF, PCSK5, PDCD11, PDE1A, PDE4B, PDE7B, PDGFA, PDIA3, PDIA4, PDIA5, PDIA6, PDRG1, PELO, PER1, PEX5, PFKFB2, PGF, PHC2, PHF23, PHGDH, PHKB, PHLDB1, PHOSPHO1, PICALM, PIEZO2, PIGA, PIGK, PIK3R3, PIKFYVE, PIM2, PIMREG, PIP4K2C, PIP5K1A, PISD, PKD1L1, PLA2G4A, PLAC8, PLAGL2, PLEKHA3, PLEKHF2, PLEKHM2, PLEKHO1, PLIN2, PLK1, PLK4, PLOD1, PLSCR4, PLXNA1, PLXNA4, PMAIP1, PNO1, PNP, PNPLA8, POGLUT3, POLA1, POLN, POLR1C, POLR2A, POLR2D, POLR3A, POLR3C, POM121, POMZP3, POPDC3, POR, POSTN, POU2F1, POU2F2, PPIC, PPID, PPIF, PPIL4, PPM1L, PPP1R10, PPP1R15A, PPP1R15B, PPP1R16B, PPP1R8, PPP2CA, PPP2CB, PPP4R3A, PPRC1, PPTC7, PRC1, PRDM1, PRDM10, PRDM15, PRDM2, PRDM4, PRELID3A, PRICKLE3, PRKAB1, PRKAB2, PRKCA, PRKCD, PRKCI, PRKG1, PRKRIP1, PRMT2IP, PRMT5, PRNP, PROSER2, PRPF4, PRR11, PRR5L, PRSS23, PSAT1, PSEN1, PSMB10, PSME1, PSRC1, PSTPIP2, PTGIS, PTGR1, PTGS1, PTGS2, PTHLH, PTMA, PTP4A1, PTPN1, PTPN12, PTPN21, PTPRD, PTPRG, PTPRH, PTRH2, PTX3, PUM3, PWP2, PYGO1, PYROXD1, QNG1, R3HDM4, RAB11FIP2, RAB21, RAB32, RAB3C, RAB3IL1, RAB8B, RABGAP1L, RABGEF1, RAD51B, RAD54L2, RAD9A, RAE1, RALGAPA2, RALGPS1, RAMAC, RAP1B, RAPGEF4, RARA, RARG, RASD1, RASGRF2, RASSF1, RASSF8, RB1CC1, RBAK, RBKS, RBM15, RBM22, RBM24, RBM27, RBMS3, RC3H1, RCE1, RCL1, RCN2, RCN3, RDH10, RECK, RELT, REPS2, REST, RETREG3, RFFL, RFLNB, RFTN2, RGPD2, RGS17, RGS2, RGS5, RGS7, RGS7BP, RHBDD2, RHEB, RHOBTB3, RHOJ, RIMOC1, RIOK2, RIOK3, RIPK3, RMC1, RMND5A, RNASE1, RND3, RNF103, RNF111, RNF114, RNF139, RNF146, RNF25, RNF4, RNF40, RNF44, RNF6, RNFT1, RNPS1, RO60, ROBO1, RPL22L1, RPP14, RPP25, RPP38, RPRD1B, RPS6KA2, RPS6KL1, RRAD, RRM2, RRN3, RRP12, RRP1B, RSL1D1, RSPO3, RSRC2, RSRP1, RSU1, RTL5, RTL8C, RUBCN, RYBP, SACK1G, SACK1H, SAFB, SAFB2, SAMD1, SAMD4B, SAMD9, SAMHD1, SAMSN1, SAP30BP, SAT1, SAV1, SBDS, SBF2, SBNO1, SCAF4, SCARA3, SCNM1, SCP2, SCUBE2, SDAD1, SDE2, SEC24B, SEC61A2, SEH1L, SELP, SELPLG, SEMA3A, SEMA3D, SEMA5A, SEMA6A, SEMA6D, SEMA7A, SENP5, SEPHS2, SERINC4, SERPINB10, SERTAD1, SERTAD2, SERTAD3, SESN2, SESN3, SETBP1, SETD1A, SETD1B, SETX, SEZ6L, SF3B4, SFRP1, SFXN2, SGIP1, SGO2, SGPL1, SGTB, SH2D4A, SH3BP4, SH3BP5L, SH3GL2, SHC3, SHCBP1, SHISA2, SHISA3, SHLD2, SHMT2, SIK1, SIL1, SIN3B, SINHCAF, SIRPB2, SIRT1, SIRT6, SIRT7, SIX2, SKA2, SKA3, SKIL, SLC12A6, SLC12A8, SLC15A4, SLC16A14, SLC16A6, SLC19A2, SLC1A5, SLC22A5, SLC25A19, SLC25A21, SLC25A25, SLC25A29, SLC25A37, SLC26A6, SLC27A4, SLC2A13, SLC2A3, SLC30A1, SLC36A1, SLC38A7, SLC38A9, SLC39A11, SLC39A6, SLC3A2, SLC40A1, SLC4A7, SLC52A2, SLC66A1, SLC67A2, SLC6A15, SLC6A8, SLC6A9, SLC7A11, SLC7A14, SLC7A5, SLC8A1, SLC9A1, SLC9A9, SLCO2A1, SLFN5, SLIT2, SLTM, SLU7, SMAD7, SMCR8, SMG1, SMG5, SMG8, SMIM13, SMOX, SMTN, SMURF1, SNAI1, SNAPC1, SNAPC2, SND1, SNED1, SNN, SON, SOS2, SOWAHC, SOX17, SOX8, SPAG9, SPARC, SPC24, SPC25, SPHK1, SPIDR, SPINK5, SPIRE1, SPOCK1, SPOCK3, SPOUT1, SPRED1, SPRY2, SPRY4, SPSB1, SPTLC3, SPTY2D1, SQLE, SQSTM1, SRCAP, SREK1, SRGAP1, SRRM2, SRSF3, SSH1, ST6GALNAC1, ST6GALNAC3, ST7L, ST8SIA6, STAB1, STAM, STARD13, STAT5A, STC1, STC2, STK10, STK35, STK4, STPG1, STS, STX11, STX1A, STXBP3, STXBP5, SUCLG2, SUCNR1, SUCO, SULF1, SUMF1, SUPT5H, SUPT6H, SUPV3L1, SURF6, SUZ12, SYDE2, SYNE2, SYNJ1, SYNM, TACC3, TADA2B, TAF12, TAF13, TAF1A, TAF7, TAPBP, TARS1, TASOR2, TBC1D5, TBKBP1, TBP, TBPL1, TCEA1, TCF19, TCF7, TDG, TEAD3, TENT4B, TENT5A, TES, TEX10, TEX30, TFE3, TFIP11, TGFB2, TGFBR1, TGIF1, TGS1, THAP1, THAP6, THBD, THNSL1, THSD7A, TIMM10B, TIMM44, TIPARP, TIPE1, TK1, TLE3, TLK2, TLL1, TMBIM1, TMC6, TMEM115, TMEM117, TMEM127, TMEM132B, TMEM156, TMEM171, TMEM209, TMEM33, TMEM37, TMEM41A, TMEM45A, TMEM71, TMT1A, TMTC2, TNFAIP2, TNFRSF10A, TNFRSF10D, TNFRSF12A, TNFSF10, TNFSF18, TNPO1, TNR, TOMM34, TOP2A, TOP3A, TOPORS, TOR1AIP2, TOX, TOX4, TP53, TP53BP2, TP53INP2, TPCN1, TPX2, TRABD2A, TRAF1, TRAF4, TRAF6, TRAPPC6B, TRAPPC9, TRIB1, TRIB3, TRIM23, TRIM24, TRIM26, TRIM35, TRIM36, TRIM8, TRMT1, TRMT6, TRMT61A, TRPC3, TSC22D2, TSG101, TSKU, TSPAN13, TSPYL2, TTC3, TTC4, TTK, TTL, TTPAL, TUBA1B, TUBE1, TUFT1, TUT7, TWNK, TXK, TXLNG, TXNL4B, TXNRD1, TYMP, TYRO3, UBA7, UBALD1, UBALD2, UBAP1, UBE2C, UBE2L6, UBE3A, UBIAD1, UBQLN4, UBR4, UBXN2A, UGCG, UGGT2, ULBP1, UNC13A, UNC5B, UPF3B, UPP1, URB2, USP10, USP31, USP36, USP38, USP47, USP7, UTP15, UTP25, UTP3, UTP4, VASN, VAT1L, VCAM1, VCAN, VCPIP1, VCPKMT, VEGFA, VGLL3, VIP, VPS13B, VPS37A, VPS37B, VPS4B, VWF, WAPL, WASF1, WBP4, WDFY4, WDR43, WDR45B, WDR74, WDR75, WHAMM, WTAP, XIRP2, XKR8, XPC, XPOT, XRCC4, YAP1, YARS1, YOD1, YPEL1, YRDC, YTHDC1, YTHDF3, YY1AP1, ZBED8L, ZBTB2, ZBTB21, ZBTB39, ZBTB40, ZBTB41, ZBTB43, ZBTB48, ZBTB5, ZBTB9, ZC3H12C, ZC3H3, ZC3H8, ZCCHC2, ZCCHC8, ZDHHC18, ZDHHC5, ZFAND2A, ZFAND2B, ZFHX3, ZFP28, ZFP41, ZFP64, ZFR, ZIK1, ZKSCAN5, ZMYM5, ZNF101, ZNF134, ZNF140, ZNF143, ZNF146, ZNF160, ZNF197, ZNF200, ZNF202, ZNF213, ZNF256, ZNF26, ZNF263, ZNF264, ZNF274, ZNF276, ZNF28, ZNF281, ZNF296, ZNF304, ZNF316, ZNF317, ZNF319, ZNF320, ZNF326, ZNF329, ZNF343, ZNF35, ZNF354A, ZNF365, ZNF366, ZNF37A, ZNF385A, ZNF394, ZNF397, ZNF408, ZNF415, ZNF416, ZNF423, ZNF44, ZNF442, ZNF45, ZNF451, ZNF460, ZNF468, ZNF473, ZNF480, ZNF518A, ZNF518B, ZNF521, ZNF549, ZNF550, ZNF562, ZNF574, ZNF579, ZNF584, ZNF585A, ZNF585B, ZNF608, ZNF614, ZNF654, ZNF655, ZNF677, ZNF697, ZNF699, ZNF700, ZNF710, ZNF721, ZNF740, ZNF746, ZNF749, ZNF75A, ZNF761, ZNF765, ZNF770, ZNF773, ZNF777, ZNF778, ZNF829, ZNF844, ZNF845, ZNFX1, ZNRD2, ZPR1, ZRANB1, ZRANB3, ZSCAN29, ZSCAN32, ZSCAN9, ZSWIM6

Column: DataSheet2.xlsx-DR-related_DEGs-VEGFA
Genes (363): ACHE, ACP5, ACTB, ADAMTS18, ADAMTSL1, ADGRG6, AGO2, AGTRAP, AHR, AKAP12, ALCAM, ALDH1A1, ALDH6A1, ALDH7A1, ANGPT1, ANGPT2, ANKRD11, ANXA3, AOC2, AOC3, AP5Z1, APP, AR, ARB2A, ARID2, ARSJ, ASTN2, ATF3, ATF4, ATG16L1, ATP6V0A2, AURKB, AXIN1, BACE2, BAP1, BBS9, BEST1, BIRC2, BIRC3, BIRC5, BLOC1S3, BRAP, BRIP1, C9orf72, CALR, CAMK1D, CAMK4, CAT, CAV1, CBS, CCBE1, CCNA2, CCNH, CCNL1, CD200, CD55, CDH13, CDK1, CDKAL1, CDKN1A, CDKN2C, CDKN3, CEBPB, CENPA, CEP55, CFH, CFI, CHD1, CHD7, CHERP, CLCN7, CNNM4, CNR1, COL18A1, COL4A2, COL4A5, COL5A1, COL8A1, COLEC12, CREBBP, CRYAB, CTCF, DDX39B, DEPP1, DHFR, DHX30, DHX38, DISC1, DLST, DNAH5, DNAJB1, DUSP1, EDIL3, EDNRB, EFEMP1, EGR1, EIF2B2, ELMO2, ELOVL4, EP300, ERAP1, ERAP2, ERF, ESM1, ETS1, EXO1, EXOC4, EXOSC4, F2RL1, FABP4, FAM167A, FANCD2, FAS, FASN, FBN1, FBXO45, FGF16, FGFR3, FLT1, FN1, FOXM1, FSTL1, GABARAPL1, GAN, GAREM2, GAS6, GCC1, GCLC, GDF15, GGT5, GMDS, GPHN, GPR108, GSN, GSR, GTPBP2, HBEGF, HEY1, HEY2, HHAT, HHIP, HIF3A, HKDC1, HLA-DPA1, HMCN1, HMOX1, HRH1, HS6ST3, HSD17B4, HSP90B1, HTR2B, IFIH1, IFNGR1, IGF2, IGFBP4, IGFBP5, IGFBP6, IL11, IL17RA, IL18R1, IL32, IL4R, IMMP2L, INA, ITGB1, JAG1, JOSD1, JUN, KAT2A, KAT2B, KCNMA1, KCNN3, KDM5C, KDM6A, KIF11, KIF1B, KIT, KITLG, KLF11, KLF4, KPNA1, LAMA5, LARGE1, LCOR, LIF, LIG4, LMNB1, LRP1, LTBP2, MAP1LC3B, MAP3K5, MCAM, MCL1, MCOLN1, MDM2, MICA, MICB, MID1, MKI67, MMAB, MMP1, MMP10, MMRN1, MOAP1, MORC2, MRM2, MYLK, MYSM1, NAALADL2, NAMPT, NELFE, NEU1, NFE2L2, NGFR, NID1, NNT, NOG, NOP56, NOTCH2, NPC1, NPR2, NR3C1, NR4A3, NRXN3, ODC1, OFD1, OGA, P3H3, P4HB, PAM, PANK2, PANK3, PBX1, PCDH12, PCK2, PDGFA, PDIA3, PEX5, PGF, PHGDH, PIKFYVE, PISD, PKD1L1, PLA2G4A, PLIN2, POLR1C, POLR2A, POLR3A, POSTN, PPP1R10, PRDM15, PRKAB2, PRKCA, PRKCD, PRKG1, PRNP, PRPF4, PRR11, PRSS23, PSEN1, PSMB10, PTGS1, PTGS2, PTPN1, PTX3, RALGPS1, RARA, RASSF1, RB1CC1, RCN2, RDH10, RECK, RGS5, RHBDD2, RHEB, RMC1, RO60, ROBO1, SAMD9, SAMHD1, SBDS, SCAF4, SCP2, SEC24B, SELP, SEMA3A, SETX, SGTB, SIL1, SIRT1, SIRT6, SKA2, SLC19A2, SLC1A5, SLC22A5, SLC30A1, SLC40A1, SLC66A1, SLC6A15, SLC7A14, SLC7A5, SLC9A1, SLIT2, SMURF1, SOX17, SPARC, SQLE, SQSTM1, SRCAP, STAB1, STC1, STK4, STX11, STX1A, SUCNR1, SUMF1, SUPV3L1, TACC3, TAPBP, TBC1D5, TBP, TCEA1, TCF19, TENT4B, TENT5A, TGFB2, TGFBR1, TGIF1, THBD, TIPARP, TMEM127, TNFRSF10A, TNFRSF12A, TNFSF10, TNFSF18, TOP3A, TOPORS, TP53, TRAF6, TRIM23, TRPC3, TSKU, TWNK, TXK, TYMP, TYRO3, UBXN2A, UGCG, UGGT2, USP7, UTP4, VCAM1, VGLL3, VIP, VPS13B, VWF, XPC, XRCC4, YAP1, YTHDF3, ZCCHC8, ZFR, ZNF408
